Paper: PMC11321896
Gene lists read by software from the paper's tables and supplementary files (Rummagene). Names were converted to human gene symbols, whatever the organism studied; row order is not kept.

Column: OMCL2024-5632260.nxml-Table_2-Genes
Genes (10): TNFAIP3, CXCL8, TRAF2, TAB3, TLR4, CHUK, IL1B, CCL4, TNF, IL1R1
